Paper: PMC8226033 (part 4 of 5)
Gene lists read by software from the paper's tables and supplementary files (Rummagene). Names were converted to human gene symbols, whatever the organism studied; row order is not kept.

Column: Table_9.XLSX-cell-type-specific_Kang-Unnamed_14
Genes (90): CD24, AIM2, FAM110A, SLCO5A1, PJA1, ST8SIA4, DAAM1, POU3F2, ENOX1, F2R, ZNF711, LHX6, TET2, N4BP2, ISLR2, ZWILCH, TTC28, DBN1, PLEKHG2, ZBTB8A, HMGB3, YPEL1, USP49, PTGIS, ASCL1, CDC42EP3, FARP1, ZCCHC14, SETBP1, SOX6, NNAT, MYCN, FGD1, RFX3, POU3F4, ARHGAP33, FOXG1, MMP16, DLX5, PROM1, L3MBTL3, KIF21B, CEP135, SLC44A5, SOX1, ANKRD50, PDZRN3, EPHA3, ATAT1, NEDD4L, ASXL1, BEND4, SP8, LRCH2, ARL10, MN1, CCDC14, CXXC4, PARP16, DRAXIN, ARX, IL17RD, DCX, SNAI2, ST8SIA2, GPR161, SOX12, DPYSL3, CRMP1, DLX6, MEX3B, RND3, SOX11, SOX4, EPHB2, ACVR2A, WNT7A, LRGUK, IQGAP2, KLHL35, CDCA7, MEIS2, KIRREL1, DCHS1, TSKU, CCDC88A, GAS2L3, VAV2, FGD3, AFAP1

Column: Table_9.XLSX-cell-type-specific_Kang-Unnamed_15
Genes (99): GABRA1, NPTN, PRKCB, TIAM1, CYP46A1, NALCN, SOWAHA, TPD52L1, FDXACB1, FBXL16, ANO3, SLC4A4, STRIP2, ZBTB4, PPP2R2C, PRKCD, PDE1B, RERG, CA11, ZDHHC23, RAB40B, LPIN1, GPR158, RASGEF1A, AQP4, ALDH5A1, ITPR1, PLP1, SYTL5, BHLHE41, SLC12A5, LAMP5, MT3, MAPK4, HTR4, RAP1GAP, SGPP2, SPARCL1, PCP4, AGT, KCNIP2, PTPRE, PHYHIP, KSR2, RYR2, GABRB2, ENTPD3, KCNIP4, SPOCK3, SLC32A1, KCNAB1, SYNPR, MINK1, MBNL2, ST8SIA3, GNG7, SPTB, MAP7, TSPYL2, CHRM4, SLC35F3, KCNA1, HEPACAM, SIK3, RIN1, NEBL, KLHL3, RNF128, ALDOC, SLC7A14, DNAJC12, HTR6, PRKCG, SLC22A17, SIRPA, MGAT4A, NRXN3, REPS2, CYGB, GPR155, DTNA, FGF1, TSPAN7, WSCD2, TAPBP, MAP3K5, GRIK4, SCN4B, GAD2, SPRYD3, GPR83, DGKB, TESC, SLC6A1, CALB1, STEAP2, MAOB, SPOCK2, RASD2

Column: Table_9.XLSX-cell-type-specific_Kang-Unnamed_16
Genes (95): KIF26A, NEDD9, ZBTB2, PAPPA2, PPP2R3A, NEUROD2, DBN1, TCF4, NPR3, EIF4EBP1, NEUROD6, LCORL, SLA, BZW2, TP53I11, DCC, HCRTR2, ZNF277, RAI14, IL17RD, SOX4, IGSF9, ANTXR2, TIAM2, TSHZ3, CARHSP1, EFNB2, NFYA, NCKAP5, DDX21, ZEB2, MYCN, PDGFC, ANKRD45, LRP5, TSTD2, ARL4D, ISLR2, CHD3, SCUBE1, NOP2, BCL11A, MEIS2, CCND2, SHB, SOX5, ALPK1, LBH, EMX1, LRP12, CHST10, TTC28, PLPP5, BMP3, FAT4, SEMA3A, DACT1, NFIB, PBX1, NR4A3, SEMA3C, HYCC1, EML1, TAF5, AFDN, NEUROG2, ST3GAL1, MYO5B, INTS7, TAX1BP3, CTTNBP2, RRP1B, EPHA5, ABRACL, LRRC27, LRRC42, EIF3D, BACH2, TSKU, LZTS1, RPAIN, FAM117B, BCL9, FRMD3, STT3B, TBR1, FOXG1, FBLN1, SHISA2, LDB1, PELI1, USP6NL, KAT6B, XPR1, SRC

Column: Table_9.XLSX-cell-type-specific_Kang-Unnamed_17
Genes (99): ST8SIA3, GABRA1, RGS4, ENPP5, RIMS2, NIPAL2, ME1, TSPAN7, TUBA8, SIRPA, HLF, TOM1L2, ABLIM2, SLC6A1, CNTNAP1, DGKB, PCP4, EPB41L4B, SKAP2, SLC35F3, CX3CL1, FBXO2, HEPACAM, TSPYL2, SIAE, REPS2, NPTN, LGI3, KCNIP4, RASGEF1A, RCAN2, MT3, SCN8A, MAPK10, SLC7A14, CHN1, CALB1, ENTPD3, OGDHL, CACNB4, TMEM130, PDE1B, SCN1A, NRXN3, NSRP1, GPR158, GLS2, SPOCK2, KSR2, NRIP3, ZNF483, SGPP2, PPARGC1A, KCNAB2, CA11, GABRB2, SYNJ1, MAP1A, KCNA1, CYP46A1, RPH3A, NAPB, SCN2B, AK5, RASD2, TUBA4A, ARHGAP26, TACC1, COBL, GPR155, SLC12A5, PPP4R4, CNNM1, UNC80, SCG2, KCNH1, SPOCK3, SPARCL1, NALCN, PLP1, GPRASP1, SV2B, SLC32A1, NDRG4, STEAP2, SLC22A17, NIPAL3, ACSL6, RAPGEF4, GOT1, SYNPR, ARAP2, TMEM38A, FAIM2, MAOB, CAMK2A, LAMP5, ZMAT3, PPP2R2C

Column: Table_9.XLSX-cell-type-specific_Kang-Unnamed_18
Genes (95): DOCK10, RGS5, LAMP2, TUBA4A, KLK6, TMEM144, GSN, PLP1, MBP, PSAP, ETNPPL, MOG, GCLC, ZMAT3, SLCO1A2, PLEKHB1, PRR18, CYP27A1, MRO, MITF, PAQR6, ABCA8, TF, LGI3, EVI2A, CLDN11, SEMA3B, FGF1, C10orf90, ENPP2, TTYH2, DOCK5, ANKRD40, KIF13B, HDAC11, CSRP1, PADI2, DAAM2, PLXNB3, PLLP, SLC31A2, HSPA2, OPALIN, DBNDD2, UGT8, LPAR1, GM2A, FA2H, MAG, SORT1, SLC35D2, ASPA, NIPAL3, IPO13, GJB1, ELOVL1, MAL, P2RX7, GLDN, SH3TC2, HHIP, CA2, EEIG1, ERBB3, SGK2, CYP2J2, CDK18, SELENOP, SLC12A2, MFAP3L, ANXA11, PLD1, CMTM5, SPX, ABCA2, TMEM63A, HSPB8, TACC1, CNDP1, NINJ2, NKX6-2, GNPTG, CLMN, AMPD3, CPM, BCAS1, ADAMTS4, FBXO2, SEMA4D, CARNS1, FDXACB1, MYRF, PYGM, RTKN, ZCCHC24

Column: Table_9.XLSX-cell-type-specific_Kang-Unnamed_19
Genes (96): NHSL3, MAGI3, LDB2, LRRTM4, SLIT1, GPR21, LIMCH1, SLC35D4, ERC2, EPHB6, LNX1, CYRIA, CDH6, NNT, FBXW7, DPP4, KCNQ3, KHDRBS3, TOX, BRINP2, RB1CC1, AACS, CDH13, TSHZ3, OSBPL6, OSBPL10, PCDH7, MDGA2, GFRA2, DPP10, GPD1L, ATRNL1, POU6F2, GRM2, FLRT2, LINGO1, ATCAY, CNIH3, HECW1, PLK2, PAK3, RAP2A, KCNH5, ARHGAP32, CDKL5, RGS6, SORCS1, PRDM2, LRRC8B, IL1RAPL2, MAP2, PPP2R2B, KCNA6, MLIP, KCNH7, B3GALT2, FAM81A, KHDRBS2, GRIA3, SYT16, KCNV1, GRK3, KALRN, ARHGAP20, R3HDM2, QTMAN, PPFIA2, PDE4D, RND1, SLITRK1, CSRNP3, LINGO2, RTN4RL1, SATB1, NCALD, LRRC7, GRIN2B, WASF1, ENC1, R3HDM1, MYT1L, MEF2C, FAM217B, UNC5D, LMO7, LMO3, TBR1, HIVEP1, EFNA5, PKNOX2, SATB2, CSGALNACT1, PRICKLE2, RAPGEF2, PRDM8, HS3ST2

Column: Table_9.XLSX-cell-type-specific_Velmeshev-Unnamed_1
Genes (299): SERINC1, APLP2, SYN1, ALDOA, TSPAN7, SEC62, SV2A, GABRG2, CHN1, SYN2, KIF5C, BSN, NECAB1, SLC12A5, SCG2, UQCR10, BEX1, MDH1, PSAP, PREPL, RPL15, ATP2B1, KIF5A, RNF11, PJA2, VSNL1, ENC1, CLTC, OCIAD1, SPARCL1, TOLLIP, APLP1, TSC22D1, PEBP1, GAS7, PKM, PCSK1N, SLC17A7, SNAP25, CHGA, ATP6AP1, FXYD7, ST8SIA3, KIF3C, KCNAB2, PPP3CA, ATL1, SULT4A1, NRN1, ATP9A, NSG2, HSP90AB1, CAMK2B, BBLN, NAPB, STXBP1, ITM2B, PAK1, GRIN2A, CCDC85B, RAB6B, PCLO, ATP6V1B2, NEFM, SUB1, SLC22A17, TUBA4A, RTN1, SCOC, CA11, KIAA1549L, SCAMP5, SNCB, CLSTN3, WASF1, GOT1, SLC9A6, GAPDH, CDC50A, BSG, DCLK1, GRIN2B, CX3CL1, RAB3C, ENO1, PGAM1, COX7C, CTSB, CHGB, DIRAS2, APP, CNTN1, SLC39A10, TOMM20, C1QTNF4, CAMKV, CYP46A1, TUBB4A, TUBB, LONRF2, BRK1, CMAS, SNCA, REEP5, MLLT11, GLRB, GABRB2, ATP6V0A1, ARL6IP5, PRKAR1B, RTN4, BEX2, CAMK2N1, KIFAP3, GNG3, STMN1, PTPRN, CDK5R1, NRGN, ADCY1, PRNP, TAGLN3, PCMT1, HINT1, CCK, TUBB2A, PHYHIP, CREG2, ATP5F1B, CALM3, SERINC3, ATP1B1, AP2S1, VDAC1, PDP1, BNIP3, GABRB3, ARF1, MORF4L1, SOD1, SYT4, COX4I1, CYFIP2, CADM3, SCN3B, KLC1, CLSTN1, CAMK2A, SLC4A10, YWHAH, TMEM14A, CHL1, GABRA1, TUBA1A, LY6E, TMA7, NSF, SLC8A2, MOAP1, COXFA4, RHBDD2, SNX10, TMEM59L, MAPK1, NGEF, GHITM, TMSB10, SERPINI1, DYNC1H1, RAB3A, ATP2B2, GABARAPL2, NAP1L1, CYCS, RUNDC3A, SARAF, CRYM, DKK3, THY1, MAP1B, FTH1, KIF1A, PLPPR4, SYNGR1, HSPA8, LMO4, IDS, RGS4, PPP2R1A, ATP6V0D1, SELENOW, PRKCB, DNM1, LY6H, SV2B, LDHB, GRIN1, ATP6V0B, DDX24, CLU, G3BP2, MAP1LC3A, NUAK1, ATP6V0E2, CPE, ATP6AP2, RTN3, GUK1, YWHAZ, EIF4A2, EIF1, GDI1, STMN3, USP11, HSPH1, ATP6V1E1, PPP3CB, TSPYL1, TMSB4X, NPTN, FAIM2, NDRG4, SKP1, NCDN, FBXW7, GAP43, ITM2C, SRP14, SCN2A, UCHL1, PGM2L1, ACTR2, NELL2, PRKAR1A, GDA, DPYSL2, FRRS1L, ARPP19, CAP2, YWHAB, NRXN2, STMN2, BEX3, SYP, PAK3, ATP6V1F, SPOCK2, OLFM1, KIF3A, DYNC1I1, GABBR2, UBB, ATP1A3, B4GAT1, TMEM130, ATP2A2, NEFL, CELF4, MTCH1, LDHA, CFL1, TMEM160, RABAC1, MEF2C, GNAS, PPIA, PLD3, ATP5IF1, SCG5, SERF2, TUBA1B, YWHAG, SEZ6L2, PRKACB, CKB, NDFIP1, CRMP1, BEX4, TSPAN13, SYT1, GPX4, ENO2, CALM1, SLIT1, SLC6A17, HSP90AA1, SYT11, PNMA2, ACTG1, NPTXR, BASP1, ACTB, PGRMC1, ATP1A1, SNX3, DYNLL1, TPI1, RAC1, ATP6V1A

Column: Table_9.XLSX-cell-type-specific_Velmeshev-Unnamed_2
Genes (81): DPP10, DST, RYR3, ATP1A2, MT2A, MGAT4C, ASPNAT, SLC1A2, ZBTB20, MMD2, GLIS3, NCAN, CPE, RORA, NPAS3, RGS20, ARHGEF4, MSI2, NHSL1, NTM, RFX4, SFXN5, AHCYL2, ADGRV1, SPARCL1, PRODH, DTNA, PARD3B, CADM1, PAMR1, FAT3, MED12L, ADCY2, GABRB1, SORBS1, MT3, NEBL, SHROOM3, FBXL7, ABLIM1, SLC1A3, FMN2, MAST4, PTGDS, NDRG2, TTYH1, MACF1, BMPR1B, PITPNC1, AQP4, WWOX, NRXN1, CSGALNACT1, DCLK2, APOE, NFIA, TRPS1, CTNNA2, CAMK2G, CST3, SLC4A4, CARMIL1, NKAIN3, ITPR2, GPM6A, TNIK, CACNB2, FGFR3, NTRK2, GLUL, GFAP, PRKG1, CLU, COL5A3, NRG3, PREX2, GPC5, CTNND2, GLUD1, LSAMP, PRKCA

Column: Table_9.XLSX-cell-type-specific_Velmeshev-Unnamed_3
Genes (180): RPLP1, CYTH3, ACTN4, MFSD2A, ARL15, RPL10, PODXL, LDLRAD3, PTMA, IFITM3, SPOCK2, MTUS1, ACVR1, ELOVL7, SLCO1A2, ID1, GRM8, XAF1, DACH1, RPS15, DOCK9, PARD3, ITGB1, RUNDC3B, FLT1, CTNNB1, MYH9, RPL13, ITGA1, SERF2, HEG1, ST6GAL1, DLC1, RBMS3, IGF1R, PCCA, EPS8, LGALS1, DUSP1, ZFP36L1, COLEC12, HLA-E, GPR85, SNED1, DCN, SRGN, MGLL, PTPRM, UACA, ABLIM1, ST6GALNAC3, SLCO2B1, RAPGEF2, LHFPL6, MYO1B, MYRIP, TMSB10, ACTB, TMEM123, HIGD1B, H3-3B, ATP10A, HLA-A, GALNT18, SVIL, MYO10, BSG, VIM, NOTCH3, ITGA6, RPLP2, ETS1, THSD4, VWF, PPFIBP1, ATP1A2, NR3C1, SCARB1, B2M, PICALM, SYNE2, RNF144B, ADGRL4, ARHGEF12, PTPRK, CALD1, ANO2, EPAS1, SLC7A1, FLI1, PLEKHG1, PDGFRB, RPS19, FOXO1, ETS2, ERG, SORBS2, EEF1A1, PDE7B, SLC6A12, NAMPT, WWTR1, GPCPD1, TACC1, LEF1, LAMA4, BMPR2, ESYT2, FRMD3, ADGRF5, IGFBP7, PLCB4, COXFA4L2, PAM, ID3, GMDS, SPARC, BGN, EGFL7, COBLL1, TJP1, CRIM1, COL4A2, ENG, UTRN, SLC7A5, RPS28, ST8SIA6, NXN, CGNL1, FOXP1, APOLD1, ITM2A, PECAM1, HSPB1, BST2, IMMP2L, A2M, MT2A, HSPA1A, SLC38A5, CLIC4, RPS27A, APBB2, GNG11, ARHGAP29, SLC39A10, FN1, RPL28, SLC2A1, ABCB1, SLC12A2, PTPRB, ABCG2, EBF1, RBPMS, STOM, LAMA2, PRKG1, CLDN5, TMSB4X, ITIH5, EMCN, PRKCH, TNS1, SLC20A2, TANC1, RGS5, RBMS1, SPTBN1, RPS6, TGFBR2, SLC38A11, ZEB1, PTEN, PTPRG, SNRK, BBS9, MECOM, TBC1D4

Column: Table_9.XLSX-cell-type-specific_Velmeshev-Unnamed_4
Genes (23): CADPS2, CLSTN2, PDZRN4, CTNNA2, SOX5, SLC35F3, NRG1, SATB2, CBLN2, KCNIP4, PTPRK, DPP10, IL1RAPL2, SLIT3, ZNF804B, POU6F2, RIT2, RXFP1, NELL1, LRP1B, SYT1, RALYL, CDH12

Column: Table_9.XLSX-cell-type-specific_Velmeshev-Unnamed_5
Genes (69): CALB2, ROBO2, GRM7, ABTB3, RELN, SPOCK3, CNTN4, CRACD, SEMA6D, VWC2, SLC24A3, ROBO1, CHRM3, CXCL14, RGS12, SCG2, C8orf34, ERBB4, IGF1, SYNPR, DAB1, PDE3A, L3MBTL4, NPAS3, SNRPN, ARL4C, INPP4B, MTUS2, AP1S2, VWC2L, DOCK10, THSD7A, FSTL5, CNTNAP4, DNER, LINGO2, KCNC2, GALNTL6, KAZN, SNTG1, THSD7B, CNR1, SLC44A5, SORCS3, EGFR, CNTNAP2, GAD1, ZNF536, ADARB2, ZNF804A, NHS, NRXN3, GALNT13, GRIP1, ASIC2, ANO4, NR3C2, PROX1, GRIK1, CNTN5, CACNA1D, GABRG3, VIP, MYRIP, PLD5, GRIK2, KCNT2, SDK1, DSCAM

Column: Table_9.XLSX-cell-type-specific_Velmeshev-Unnamed_6
Genes (182): PCNX2, ELMO1, MAF, DIAPH2, ARHGAP12, SH3KBP1, RUNX2, CAMK1D, FMNL3, CYFIP1, LRCH1, IMMP2L, SFMBT2, NAV3, GAB2, TLN2, NIPBL, HCK, TGFBR2, C3, ARHGAP26, JAZF1, KHDRBS3, ATP2C1, PIK3R5, SSH2, AKAP13, KCNQ3, CSGALNACT1, RAP1A, RHBDF2, PLCG2, MRC1, TMSB4X, CSF1R, FMN1, ZSWIM6, ARHGAP24, LDLRAD4, MBNL1, SLC9A9, SRGAP2, MIS18BP1, MKNK1, FTL, PTPRJ, MYO1F, MAML3, MTHFD1L, TAB2, LY86, CHST11, USP53, B2M, EVL, ARHGAP25, RASGEF1C, SKAP2, TBC1D5, INPP5D, C1QA, HDAC9, SLC4A7, RGS10, SLC8A1, A2M, B3GNT5, CAPZB, USP15, FCHSD2, RBM47, CYRIB, AOAH, PKN2, DDX5, BMP2K, RUNX1, LPAR6, PLXDC2, PIAS1, RUBCNL, CPED1, SYK, SH3RF3, IKZF1, ABCC4, RASAL2, GNB4, ETV6, FOXP2, CELF2, TBXAS1, LYST, SYNDIG1, PTPRC, ADAP2, ZFAND3, ARHGAP22, ST6GAL1, BNC2, MEF2C, PAG1, SAT1, TGFBR1, BLNK, LHFPL2, UVRAG, STAG1, GRB2, MEF2A, LPCAT2, ENTPD1, DOCK4, ST6GALNAC3, SLCO2B1, C1QC, P2RY12, ITPR2, HIVEP3, EPB41L2, C1QB, ARL15, IFNGR1, ZFHX3, FLI1, UBE2E2, SNX29, HS3ST4, ANKS1A, SAMSN1, MAML2, AFF1, SORL1, DOCK8, SSBP2, MAP3K5, LYN, FGD4, FYB1, LAPTM5, MERTK, PDE3B, TBC1D4, RYR1, FOXN3, APBB1IP, IL6ST, SPRED1, SPIDR, DISC1, ZNRF2, ZNF710, RAPGEF1, SMAP2, SDCCAG8, IFI16, CD86, CHD9, DOCK2, LRRK1, NAV2, CSF2RA, USP6NL, TBC1D22A, CX3CR1, ABR, PALD1, ARHGAP15, PLCL2, FRMD4A, ATM, CD74, ANKRD44, SDK1, PTPRE, AP1B1, CACNB4, CSF3R, PICALM, MGAT4A, APPL2, MED13L

Column: Table_9.XLSX-cell-type-specific_Velmeshev-Unnamed_7
Genes (180): MT2A, CACNB2, DOCK4, SERPINE2, RBMS3, TCF7L2, TRPS1, NPAS3, GLIS3, NFIB, LSAMP, ACOT11, GRM3, RORA, FMN2, MSI2, CHPT1, ETNPPL, GABRB1, ITSN1, ARHGAP5, BMPR1B, MAP3K5, CSGALNACT1, CTNNA2, CDH20, FGFR2, RORB, SLCO1C1, DNAH7, LIFR, CARMIL1, CABLES1, ATP13A4, ARHGEF26, DLC1, ADGRV1, APC, FOXO1, SLC25A18, GLUD1, PRKG1, LRIG1, RGS20, MAST4, DOCK7, TPD52L1, MAML2, NEBL, CACHD1, ARHGAP24, ADD3, NHSL1, EPHB1, PCSK5, PLPP3, MED12L, TRPM3, RFX4, ARHGEF12, SHROOM3, MAPK10, CAMK2G, SFXN5, DDAH1, GPC5, WIF1, MGST1, GRAMD1C, DGKG, AHCYL2, TTYH1, TNIK, CPE, MKLN1, BMP2K, FAM184A, ATP1B2, PDE7B, ZNRF3, ATP1A2, CTNND2, ACSBG1, CEP85L, GLUL, RANBP3L, MT3, RYR3, SOX5, PDZRN3, PAMR1, RERG, INTU, PRODH, SGCD, ZFHX4, NTM, MERTK, NRXN1, KANK1, GJA1, ANKDD1A, NDRG2, OLFM2, PTN, SLC39A11, CLU, GPM6A, MMD2, ACSL6, PRKCA, COL5A3, SORBS1, LPP, CDHR3, OPHN1, EFNA5, LRRC3B, NKAIN3, DCLK2, HIF3A, SLC7A11, DTNA, MGAT4C, ERBB4, NFIA, ASPH, ZBTB20, GRAMD2B, SPARCL1, FYN, ACSS1, NCAN, BCL2, VAV3, WWOX, GLI3, PTPRZ1, GABRA2, CST3, ALDH1A1, AQP4, AGT, PTGDS, SLC4A4, FNBP1, MEIS2, PARD3B, FBXL7, LGR4, LRP4, SLC1A3, PARD3, MACF1, TPCN1, PON2, ZHX3, ITPR2, PRKD1, ESRRG, STON2, ABLIM1, F3, FUT9, NTRK2, PREX2, AHCYL1, CADM1, QKI, SLC1A2, MAPK4, PITPNC1, SPON1, RGMA, CRB1, APOE, NRG3, FGFR3, ADCY2, SASH1

Column: Table_9.XLSX-cell-type-specific_Velmeshev-Unnamed_8
Genes (37): GALNTL6, LINGO2, PDZD2, DLGAP2, LDB2, GPC6, SATB2, NECTIN3, NDST3, CUX2, ENC1, KIRREL3, EPHA4, CDH18, HS6ST3, CA10, RFX3, PTPRK, SLIT3, RALYL, R3HDM1, EPHA6, DGKB, ANO3, CHRM3, KCNIP4, KCTD16, RGS6, CBLN2, GRIA4, ARPP21, MLIP, LRRTM4, EPB41L2, CDH13, CDH12, CSMD1

Column: Table_9.XLSX-cell-type-specific_Velmeshev-Unnamed_9
Genes (105): PTPRM, TIAM1, GRIN3A, RPH3A, GAD2, GRIK1, CXCL14, TRPC3, CRACD, DGKB, FGF14, DNER, CNTNAP4, UNC5C, PTCHD4, CDK14, ARL4C, KCTD16, IGF1, KAZN, FSTL5, INPP4B, GRM5, ZNF536, MCTP1, NETO1, GRIP1, NXPH2, SEMA6D, EPHA3, LINGO2, FREM1, SPHKAP, MTUS2, UNC5D, TOX, ABI1, SYT1, MAML3, EGFR, VWC2, GAD1, CACNA2D1, UBASH3B, C8orf34, SCN1A, SLC6A1, SGCZ, NRIP3, EXT1, KCNAB1, IGSF11, GRIA4, RAB3C, ATP8A2, DOCK10, PKP2, DAB1, PID1, TMEM132D, PIP5K1B, PTPRT, CNTN5, LAMP5, KIT, GRIK2, TOX2, LUZP2, ERBB4, NRG1, KCNIP1, ANKRD55, ALK, NFIB, KCNC2, MGAT4C, NTNG1, AP1S2, ADARB2, PDGFD, BCL11B, NXPH1, MYO16, SV2C, KIRREL3, RBMS3, SGK1, IL1RAPL1, UNC13C, RELN, EYA4, MACROD2, SPOCK1, FBXL7, DSCAML1, ZMAT4, GRK3, FRAS1, NYAP2, GRIN2A, FGF13, FAM110B, MTSS1, DGKD, GABRB2

Column: Table_9.XLSX-cell-type-specific_Velmeshev-Unnamed_10
Genes (79): DNER, PPARGC1A, PLCXD3, NDST3, TRPC4, PLD5, RASGRF2, FGF13, FGF12, CNTNAP5, ANK1, GRIA4, ZMAT4, SGCZ, HCN1, SDK1, KIAA1217, ASTN2, CPLX1, PTPRM, PAM, GAD1, SOX6, CNTNAP2, FAR2, KAZN, ZNF536, ANO4, FMN1, TMEM132C, MYO16, KCNC2, NHS, PRKG1, KCTD8, EPHA6, KCNAB1, SNRPN, FRMD5, SLC9A9, SHISA9, GABRG3, TIAM1, GRIP1, SPARCL1, PTCHD4, CNTN5, TENM3, VWC2, SLIT2, KIF26B, UNC5D, ZNF804A, TENM1, ADCY8, ABTB3, KLF12, INPP4B, ELAVL2, RPS6KA2, OSBPL3, DPP10, ALK, KLHL5, DLGAP1, SAMD5, CALN1, GAD2, ERBB4, KCND2, RBMS3, CDH9, ADAMTS17, SPOCK3, CNTNAP3, NXPH1, SLC6A1, PLXNA4, TAC1

Column: Table_9.XLSX-cell-type-specific_Velmeshev-Unnamed_11
Genes (81): MTUS2, TMTC1, SHISA6, RPS6KA2, SLC24A3, SLC8A1, ASTN2, RAB3C, TENM2, KIF26B, TRHDE, CDH12, PIP5K1B, RASGRF2, PCDH15, FSTL5, KCNIP1, ROBO2, SPOCK3, ADGRL2, TENM1, EPHB6, CHRM3, SOX6, NETO1, MGAT4C, GRIK1, NETO2, SYNPR, NRXN3, PCLO, NXPH1, RUNX1T1, GRIK3, GRID2, DAB1, KCNC2, GRIK2, PCDH11X, CDH13, PLCH1, ROBO1, CADPS, CACNA2D3, CNTNAP2, BCL11A, WLS, SST, DLGAP1, OXR1, PTPRM, COL25A1, PAM, STXBP6, LHFPL3, TIAM1, ST6GALNAC5, RBMS3, TENM3, BACH1, ELAVL2, RBFOX1, GPC6, CNTN5, GAD1, XKR4, DAPK1, EPHA6, CDH9, GRIP1, GRIN3A, CDH8, RAB3B, GRIA3, UNC13C, ADCY2, KIAA1217, GRIA1, SNRPN, RALYL, MAF

Column: Table_9.XLSX-cell-type-specific_Velmeshev-Unnamed_12
Genes (56): IL1RAPL2, SATB2, DPP10, ARPP21, EFNA5, KCNIP4, TRHDE, PDE1A, LINGO2, KHDRBS3, ADGRL2, SV2B, ST6GALNAC5, ZNF385B, PTPRT, FMN1, NRG1, FSTL4, PHACTR1, LDB2, SYT1, TOX, EPHA4, RORB, DCC, KHDRBS2, CADPS2, ZMAT4, FOXP2, POU6F2, NELL2, GABRG3, CPNE4, NREP, RALYL, KCNB2, RYR2, SORCS1, CLSTN2, TSHZ2, UNC5D, PTPRD, HS3ST4, HECW1, RXFP1, KCNH7, KCNH1, KCNQ5, MLIP, HS3ST2, PDZRN4, FOXP1, GRM7, OLFM3, NKAIN2, CNTN5

Column: Table_9.XLSX-cell-type-specific_Velmeshev-Unnamed_13
Genes (155): ASTN2, CA10, KIF26B, RORA, LRRTM3, AGAP1, BCAS1, PEAK1, MAML2, NCKAP5, ZEB1, PCDH15, ZSWIM6, LRRC4C, MDGA2, FHIT, NLGN1, SLC35F1, KAT2B, ANKRD28, SEZ6L, PTPRT, ASAP1, KCND2, LHFPL3, ABHD2, KLF12, BCAN, OPCML, TAOK3, DGKG, IL1RAP, C1orf21, NRXN1, KHDRBS3, BRINP3, SGCZ, FGF14, SHC3, CNTNAP5, FGF12, DCC, APOD, TMEM132C, SERINC5, CHST11, TNR, SEMA5A, CCDC50, NXPH1, MMP16, CSMD2, SMOC1, LDLRAD3, NCAM2, TMEM163, TNK2, XYLT1, NRCAM, REV3L, ZFPM2, NAV1, NTN1, PTN, RIN2, DSCAM, GALNT13, NTNG1, GPR158, SCN1A, DAB1, OPHN1, NPAS3, GRIK1, CSMD1, MEGF11, SGCD, DSCAML1, HS6ST3, VCAN, SPATA6, PTPRG, ERBB4, PID1, LRP1B, PLPPR1, CASK, APBB2, SNTG1, FCHSD2, SHISA9, COL9A1, COL11A1, DISC1, PCDH7, ZNF462, LRP1, ADAMTS17, EPN2, NFIB, TOX, PDGFRA, SOX6, MTSS1, ARPP21, USP24, KIF13A, PDZD2, LSAMP, ZBTB20, GRID2, NAV2, LRRTM4, CDH20, SH3D19, PDZRN4, NFIA, DPP6, MPPED2, TMEM132D, CHL1, LUZP2, OLIG1, NTM, ADGRL3, SORCS1, SORCS3, ADARB2, KCNT2, NKAIN3, PDE4B, SULF2, UST, CDH10, KCNIP4, ATRNL1, NOVA1, PTPRZ1, FAM110B, KAZN, GRM5, GRIK2, TANC2, PLEKHH2, STK32A, CSMD3, XKR4, CTTNBP2, LRRN1, SLC24A3, SAMD4A, GPC6, GRM7, SOX5, TRIO

Column: Table_9.XLSX-cell-type-specific_Velmeshev-Unnamed_14
Genes (40): DIRAS2, FRAS1, RXFP1, DPP10, CDH11, PDE1A, AFDN, FOXP2, MCTP1, ASIC2, DLC1, OLFM3, SLC8A1, PCDH11X, C8orf34, ZNF385B, RYR2, NKAIN2, SLC35F1, LRP1B, ARPP21, ZFPM2, ROBO2, CLSTN2, TLE4, GABRG3, HS3ST4, KIAA1217, LUZP2, RYR3, PTPRD, RALYL, EPHA5, TRPM3, NRG1, MDGA2, SV2B, GRIK3, SEMA3E, PDZRN4

Column: Table_9.XLSX-cell-type-specific_Velmeshev-Unnamed_15
Genes (121): ROBO2, STXBP5L, CAMK1D, AFF3, CDH9, KCNQ5, CNTNAP2, HOMER1, FSTL4, KCNB2, LRRC7, GRIN2B, NDST3, PTPRN2, GRM5, GABRB3, MLIP, DGKB, CELF2, MAN1A1, SLIT3, GRIA3, PPFIA2, NRG1, ARPP21, ST6GALNAC5, MYT1L, PLEKHA5, RGS6, CNKSR2, NKAIN2, CAMK2B, ATRNL1, GPC6, EPHA4, LRRTM4, SHISA9, EPHA6, FRMD4A, FRMPD4, PTPRR, RGS7, PHACTR1, NRG3, HECW1, ZNF804B, GRIN1, KCNMA1, CHD5, PCSK2, RALYL, KALRN, CACNA1C, SHANK2, SYT1, CELF4, ERC2, MSRA, HS6ST3, CHRM3, NRXN3, GRIN2A, NELL2, PCDH7, DOK6, KIRREL3, RYR2, RBFOX1, R3HDM1, LDB2, CSMD1, CBLN2, CSMD3, DCLK1, MCTP1, GUCY1A2, GALNTL6, CCSER1, GRM7, FBXW7, CUX2, PDE4D, TMEM178B, GRIA4, PTPRD, CAMK2A, GRIA1, ATP8A2, FLRT2, SPTBN4, CACNA2D3, SORBS2, PRKCB, CHSY3, ASIC2, ADGRL2, DLGAP1, CDH12, RIMS2, ANO3, TENM2, CNTN4, DAB1, KCTD16, KHDRBS2, ENC1, RIMS1, SATB2, AGBL4, KCNH1, CACNA1B, MTUS2, LRFN5, KCNH7, CACNA1E, TMEM132D, CDH18, KCNIP4, NECTIN3, DLGAP2, LINGO2

Column: Table_9.XLSX-cell-type-specific_Velmeshev-Unnamed_16
Genes (232): MAP4K5, VRK2, PRUNE2, AGTPBP1, MBP, MYO1E, CDK18, DOCK10, PCDH9, ELMO1, MBNL2, MOBP, ERMN, ANLN, LIPA, MAG, FOLH1, PLP1, GSN, AMER2, DIP2B, PLCL1, ABCA8, HS3ST5, CACNA2D1, CERCAM, PLD1, HHIP, BCAS3, PPP1R14A, ATG4C, DLG1, DOCK5, DLG2, CNTN2, PTPRD, SGK1, PDE1A, SLC12A2, CNTNAP4, QDPR, HECW2, PIP4K2A, ZFYVE16, PHLDB1, TJP1, KIF13B, MOG, PPP1R16B, MAP7, CLMN, UBE2E2, USP54, SPP1, SHTN1, SSH2, LIMCH1, FTH1, SH3GL3, PCSK6, SH3D19, SCD, QKI, ALCAM, DOCK9, MOB3B, NEO1, IL1RAPL1, ST18, PTGDS, DIP2C, CLASP2, KLHL32, ASPA, MVB12B, SORT1, HIP1, PICALM, RAPGEF5, SLC5A11, CDK19, GRID1, PTPRK, LPAR1, NALCN, FNBP1, CARNS1, AUTS2, PTMA, SYNJ2, ACER3, ATP10B, SECISBP2L, PEX5L, ZEB2, LMTK1, PLEKHH1, PTK2, NCKAP5, FAM13C, PTBP2, DPYD, LDB3, ZNF536, PPM1H, DNAJC6, CNDP1, IQGAP1, NFASC, ST6GALNAC3, POLR2F, SRCIN1, MYO1D, CREB5, FMNL2, KCNH8, WSB1, RYBP, PDE4B, TMEM165, FA2H, ZNF638, FAR1, ADIPOR2, ELL2, CCDC88A, TMEFF2, PKP4, JAM3, PSEN1, CLDND1, SPOCK1, GPRC5B, MTUS1, TTLL7, NCAM2, UGT8, APOD, MAL, BCAS1, KIF6, MYRF, FBXL7, SEMA4D, ZDHHC20, SIK3, SLC24A2, FRMD5, TRIM2, CNP, UNC5C, RNF220, PPP1R12B, NCOA7, ANKIB1, ATP8A1, DAAM2, FUT8, RNF130, SLAIN1, LPGAT1, C10orf90, ABCA2, SLCO1A2, BIN1, GLDN, PHLPP1, FRYL, ANK3, KIRREL3, EXOC6B, CHN2, RNF13, AGAP1, DSCAML1, MAP4K4, DST, OTUD7A, FAM107B, TF, DNM3, LAMP2, AKAP6, EDIL3, OSBPL1A, AGPAT4, CTNNA3, AK5, MAGI2, ANO4, COBL, APBB2, MAN2A1, HIPK2, GAB1, ENPP2, CLDN11, TCF12, PXK, FRMD4B, NT5DC1, SPOCK3, TMEM144, COLGALT2, SLC44A1, TMTC2, APLP1, GAB2, PDE1C, FGFR2, TSPAN5, SHROOM4, GNAI1, CRYAB, NKAIN2, SUN2, ERBIN, COL4A5, PPP2R2B, SELENOP, OPALIN, GPM6B, ZBTB20, GRM3, SLCO3A1, ARHGAP21, PDE8A, ARAP2, SAMD12, LANCL1, GPR37, ENOX1

Column: Table_2.XLSX-3W-HT-Supplementary_Table_2_List_of_upregulated_and_downregulated_DEGs_in_W3-HT_W3-HM_W12-HT_and_W12-HM_mice
Caption: respectively, compared to WT mice at 3 weeks (Figures 1A–C and Supplementary Tables 1, **2**)  List of upregulated and downregulated DEGs in W3-HT, W3-HM, W12-HT, and W12-HM Shank2-mutant mice  Click here for additional data file
Genes (6): CP, NFIB, CEP350, C14orf93, CLOCK, SBNO1

Column: Table_2.XLSX-3W-HM-Supplementary_Table_2_List_of_upregulated_and_downregulated_DEGs_in_W3-HT_W3-HM_W12-HT_and_W12-HM_mice
Genes (18): KCTD4, TRH, NFIB, NXPH3, RXFP1, HRK, HCFC2, INHBA, CACNA1S, LYPD1, NNAT, VIP, ST8SIA2, SLA, ST3GAL1, FUBP1, LRRC27, HPGDS

Column: Table_2.XLSX-3W-HM-Unnamed_9
Genes (31): CPLX1, SLC48A1, OSBPL7, MT1X, KRT80, PAQR8, KLHDC7A, MT2A, OBSCN, SESN1, PCP4, LYNX1, GRM2, SDC4, DIRAS2, RIN2, SHROOM2, PNPLA2, GREB1, ADCK2, OR51E2, PPM1L, TRNP1, THRSP, ALDH1A1, TPH2, SHANK2, KCNG4, GFPT2, UCP2, CCND1

Column: Table_2.XLSX-12W-HT-Supplementary_Table_2_List_of_upregulated_and_downregulated_DEGs_in_W3-HT_W3-HM_W12-HT_and_W12-HM_mice
Genes (191): COX19, TRIP12, CELSR1, NAV3, SACS, PPFIA2, CNKSR2, UNC80, GRM5, CXADR, DCX, ARFGEF3, DGKI, EPHA5, SETD5, KCTD16, JAKMIP3, HECW2, PANK3, MRE11, PLXDC2, COMMD3-BMI1, KCNK10, ANTXR1, ASXL3, SESTD1, RFLNB, GRIN3A, IQCB1, KLHL24, GDA, RIMOC1, XKR4, PURA, CASP3, EID2B, TRPC1, FSD1L, ZBTB34, ATR, ZNF729, SCN7A, KCNB2, ZNF483, RNF217, NCAM2, IGF2R, GRIA4, UTY, USP43, TGFBRAP1, TCAIM, CACNA2D1, RABGAP1L, ZCCHC12, SCYL2, SIKE1, GMCL1, ENTPD1, TCP11L1, POLR1B, AKAP11, NEK1, PCDHGA8, ARHGEF12, ZNF248, DMD, FRAS1, CCDC71L, WDR6, TP53BP1, NUP160, SH3PXD2A, TRIM33, DMXL2, CDKL5, DYNC2H1, SC5D, KLHL23, CEP170, TMEM131, AVL9, JADE3, GPR26, GK, MRGPRE, TRPC5, ERLIN1, PLA2G4E, ACER3, IREB2, TBC1D24, USPL1, PCDH19, ZYG11B, ORC2, PHF13, FAM135A, PHLPP2, TANC2, DGKH, PAK5, CC2D2A, SORBS2, TENM3, CHL1, PTPRF, ELAPOR2, KCNA4, HERC6, BLTP1, LCORL, KALRN, VPS13B, SCN2A, PTPN4, TMEM170B, ARHGAP20, BMPR2, MYO9A, PNMA2, EDEM3, CSMD3, ADNP, STXBP5L, DOC2A, GABRB2, FAXC, NCOR1, ADAM23, ADAMTS3, ACACA, SLC22A23, TMTC1, JMJD4, CDH9, GUCY1A2, NRP2, SUN1, POU2F1, MGA, KMT2B, PCSK5, ABCA8, TOX, HNRNPDL, GRIK2, C6orf62, KCNA3, STRBP, SLC16A2, BEND4, DPP8, LRGUK, HAPSTR1, ZKSCAN2, PIGN, FNIP2, NYAP2, ARHGAP32, KDM4C, GRB10, PCM1, ABI3BP, VPS33A, KCNN3, ARL4A, LRP1B, TTPAL, SUCO, SDK1, MAN1A1, SOS1, FZD3, SLC9A7, APC, ITGB8, MIEF1, HIPK3, DPY19L4, PCDH15, CACNA1E, NTSR1, LRRC7, ZNF592, LCOR, DENND5B, VLDLR, TMEM245, KLHL11, TENM1

Column: Table_2.XLSX-12W-HT-Unnamed_9
Genes (233): RPS15A, RPL8, OSGEP, RPS27A, NPTX2, ASIC2, MT3, RND2, GJB6, FXYD7, ATP5MC1, HTRA1, SHANK2, RPL34, CMTM3, CPLX1, RPL27A, SLCO3A1, GLUL, RPL26, ABHD17A, GSTM3, H3-3B, RPH3A, PINK1, IGFBP4, VAMP2, ATOX1, TSC22D4, DRAP1, MICAL2, RPL13, TOX2, KIAA1191, ADGRB1, ITM2C, CDK5R2, RPL27, RPS5, C6orf136, ITPK1, RPS28, COX6B1, ADSS1, NDUFA2, EPHB2, UQCRHL, GRINA, HIF3A, MTX1, CACNG7, PCDHGC4, SF3B6, FKBP2, BBLN, HLA-E, AURKAIP1, MYADM, HAPLN2, CSNK2B, PUM3, CACNG2, ATXN1, FGFR1, VGF, SP2, KCNG4, ATP5F1E, SCG3, SMIM3, TRMT112, VAMP1, STAC2, RPS4Y1, PNKD, PLPPR2, SHC4, TINAGL1, MYL12B, RPL19, CKB, MT2A, NDRG2, PTMS, MPND, ZC3H11A, KRT80, RPS24, FMO1, NEFH, RPL7A, RPS29, PPP1R37, BTBD3, GNB2, EEF1D, PPIA, CCDC92, TSPAN7, CAMK2N2, SMIM45, UQCRQ, APOD, NECTIN1, PVALB, GRB14, IQGAP2, TMEM256, MT-ND2, RPS8, CEND1, KCTD1, FMNL1, F8A3, PANX2, HMGA1, PTP4A3, ENHO, GALNT9, EFHD2, HCFC1R1, SNX3, CCDC9, LHFPL6, CDK16, TYW5, SELENOM, KCNJ2, WDR25, RPS10, FBXW8, RPS14, CAMK1G, DBI, MT1X, CALM3, MT-ND1, GSTM5, RPS13, B3GAT3, BORCS6, RPL38, S100B, TRNP1, PRRT2, FAU, TMBIM1, ASCC3, R3HDM2, NPDC1, COX4I1, CCND1, RPS12, RPL10A, GPX4, HEXIM1, NPY, THY1, TRABD2B, RPL37A, RPL24, MT-ND6, ATP5ME, NDUFS5, PRELID1, BCAS3, RPL39, GSK3A, RPS21, TMEM59L, PDK2, RPL36, CHCHD10, ZFAND3, RPL4, RPLP1, CA11, RPLP0, GAS6, CSRP1, OLIG1, RPL12, FTH1, SYF2, LY6E, ZDHHC14, GAPDH, LAMP5, KIRREL2, RPL32, SLC35B2, KCNAB2, ALDOC, ATP5MG, LAMTOR4, CNOT3, GDF1, SERPINB8, MRPL52, RPL13A, FIS1, RPS23, MYL4, SCRT1, FKBP8, P4HA1, RPS26, UQCR10, NDUFB9, RPL35A, ETV5, COX8A, CMTM5, CLU, UBALD1, SCN1B, EGR3, FTL, YIPF3, HR, MT-CYB, TMSB4X, PCSK1N, ALDH1L1, R3HDM4, MAML3, RPSA, THRSP, RAB5C, SNRPD3, RPL18, CCDC124, MOCS1

Column: Table_2.XLSX-12W-HM-Supplementary_Table_2_List_of_upregulated_and_downregulated_DEGs_in_W3-HT_W3-HM_W12-HT_and_W12-HM_mice
Genes (82): CRH, TTPAL, GUCY1A2, CCDC30, CACNA2D1, HRK, ALCAM, LRRC27, ESYT2, VIP, NRP2, APC, ITGA4, TENM1, PANK3, ZNF483, NBEAL2, VWA5B1, PCDH19, CBX5, ACVR2A, ZC3H11A, PLXND1, TMEM245, GRIA4, IL1RAPL1, NNAT, AKAP5, HNRNPDL, HTR1B, HAPSTR1, EPHA5, KLHL24, TRPC5, KCNA3, MTCL3, LRGUK, CALN1, KCNN3, DCT, NUP160, FRAS1, ITPR1, WDR6, PPP1R12A, ST8SIA2, EFNB2, AK4, EPHA7, CCND2, RSF1, SWT1, ARHGEF28, PTPRF, YME1L1, CASP3, ADNP, CALB1, TP53BP1, B3GALT1, VWA3B, TRHR, GRIN2B, KCNF1, GLRA3, CPNE4, KIF26B, NAV3, CHL1, EDEM3, ARFGEF3, CDC73, GTF3C4, DGKB, SYNPR, FZD3, ARID4A, COMMD3-BMI1, SCN7A, GRM5, EPHA6, AGL

Column: Table_2.XLSX-12W-HM-Unnamed_9
Genes (148): SOX18, ATP5ME, TMEM254, SELENOM, PLXDC1, ALDH1L1, CABP7, SLC44A1, GAPDH, LYNX1, EPB41L3, RPL32, CD9, TRNP1, H3-3B, PPIE, IGFBP4, RPL13A, MYRF, KLHL33, RPL29, RPLP1, PVALB, RPL8, TMBIM1, PIGT, RPL13, DIRAS2, COX4I1, FOXN3, COL6A2, ADSS1, RPS3A, ASIC2, ADAMTSL5, FAM163B, GATM, RPS23, MRPL52, NTN5, RPS27A, MYL4, RHOG, EFHD1, RPS8, APOD, CRYAB, NPY, MT2A, RPL19, MUC3A, KCNIP3, KAZALD1, ADI1, FAU, CCKBR, WBP2, SEMA7A, PAMR1, SCN1B, ZYX, QDPR, COL15A1, TMEM63A, PLEKHB1, OLIG1, STAC2, HLA-E, COX8A, CCND1, BCAS3, HAPLN2, CAMK2G, FXYD7, ENHO, FTL, TSC22D4, PINK1, RPL34, HCRTR1, ACP7, ATP5F1E, RPS4Y1, RPL18, GLRX, PRRT2, TPCN2, ADGRD1, PACSIN3, CHRNB3, PLEKHG3, CHCHD10, TYMP, SHANK2, GRINA, MYL12B, RPL24, GSTM5, RBFOX3, TOMM34, STOM, FNDC10, CSRP1, PIANP, RPL10A, RPS13, RPL35A, EFHD2, RAB37, KRT80, DUSP10, SCRT1, VAMP1, SYT2, KCNAB2, CMTM5, MYO1D, TMEM125, ATP5MC1, CKB, UBALD1, MEIS1, TMSB4X, PLEKHH1, SF3B4, RPL38, COL1A2, RPH3A, NEFH, PCP4, HTR7, HLA-A, RPS26, PHGDH, PNKD, RPS5, CPLX1, RPL26, RPL39, RPL27, PLXNB3, SST, FMOD, RPS24, GPRC5B, APBB1, DBNDD2, INF2
